Gene lists read by software from the paper's tables and supplementary files (Rummagene). Names were converted to human gene symbols, whatever the organism studied; row order is not kept.

Genes (99): ABCB1, AKT1, ALB, AR, ASH2L, BRAF, BRCA1, CARM1, CBX5, CCND1, CDH1, CDH13, CDKN2A, CDKN2B, CREBBP, CTNNB1, CYP3A4, DNMT1, DNMT3A, DNMT3B, DOT1L, DRD2, EGFR, EHMT1, EHMT2, EP300, ESR1, ESR2, EZH2, FBL, FBXO11, FMR1, H3-3A, H3-3B, H3-4, H3C1, H3C10, H3C11, H3C12, H3C14, H3C15, H3C2, H3C3, H3C4, H3C6, H3C7, H3C8, H4C1, H4C14, H4C16, HDAC1, HNMT, HSD17B10, KDM1A, KMT2A, KRAS, MAPK1, MBD1, MBD2, MBD3, MBD4, METTL3, MGMT, MSH6, MTAP, MTHFR, MYC, NFE2L2, NOS1, NOS2, NR1H2, NSUN2, PADI1, PADI2, PADI4, PADI6, PPARG, PRMT1, PRMT2, PRMT3, PRMT5, PRMT6, PRMT7, PRMT8, PRMT9, PTEN, RARB, RASSF1, RB1, SETD7, SP1, SRC, TET1, TNF, TP53, TRDMT1, UHRF1, WDR5, WDR77
Column: DataSheet1.xlsx-Sheet1-Arginine_methylation_related_genes_with_protein_coding_gene_correlation_score_10_in_genecards_database

Genes (69): ABCB1, AKT1, ALB, AR, ASH2L, BRAF, BRCA1, CARM1, CBX5, CCND1, CDH1, CDH13, CDKN2A, CDKN2B, CREBBP, CTNNB1, DNMT1, DNMT3A, DNMT3B, DOT1L, EGFR, EHMT1, EHMT2, EP300, ESR1, EZH2, FBL, FBXO11, FMR1, HDAC1, HNMT, HSD17B10, KDM1A, KMT2A, KRAS, MAPK1, MBD1, MBD3, MBD4, METTL3, MGMT, MSH6, MTAP, MTHFR, MYC, NFE2L2, NR1H2, NSUN2, PADI2, PPARG, PRMT1, PRMT2, PRMT3, PRMT5, PRMT7, PRMT9, PTEN, RARB, RASSF1, RB1, SETD7, SP1, SRC, TET1, TNF, TRDMT1, UHRF1, WDR5, WDR77
Column: DataSheet2.xlsx-Sheet1-arginine_methylation-associated_DEGs

Paper: PMC11473254
